Paper: PMC5911586
Source: Rummagene, which extracts columns of genes from supplementary tables. Genes are given as human symbols even where the study used another organism, and not in the table's order.

Column: CAM4-7-1359-s006.xls-Wilms10-M_vs_T-GeneSymbol
Caption: genes, we identified several HOXD genes, for example, HOXD1, D3, D4, and D8 (Table **S5**)  Table S5. Genes down‐regulated in Wilms10 metastasis cells (FDR 0.1)  Click here for additional data file
Genes (22): ZSCAN10, EN1, CCDC85A, KCNK2, SERPINB2, HOXD1, ZNF365, RHOU, ANO4, HOXD4, IRX2, COL25A1, OSBPL6, CCDC144A, ASB9, ELFN1, SLC8A1, FAM171B, HOXD8, HOXD3, SH3KBP1, ST6GAL2

Column: CAM4-7-1359-s005.xls-Wilms10-M_vs_T-GeneSymbol
Caption: A table of these significantly up‐regulated genes (FDR of 0.1) is shown as Table **S4**  Table S4. Genes up‐regulated in Wilms10 metastasis cells (FDR 0.1)  Click here for additional data file
Genes (60): RELN, TRABD2A, SYNM, ADGRG1, KCNF1, PID1, DDX43, CAVIN2, ACAN, CPEB1, ARFGEF3, DBNDD1, FOXE1, FOXP2, MCF2L, TBX2, DSEL, ANKRD35, CDKL1, DDO, ANKRD18B, DENND3, TMBIM1, PPP4R4, MATN2, COX7A1, DPYD, GJA3, F2RL1, ELN, CA13, CDH6, NAV2, TNFRSF11B, B4GALNT4, TRIM55, CTTNBP2, TBC1D8, LPAR3, TBX5, DOK5, PXMP4, MAP2, TMEM255B, DEPDC7, CLIC6, RGS20, DACH2, KLHL13, SLC16A12, SLFN11, MDGA1, HAPLN3, GCA, FST, SLC39A4, PCOLCE2, TBX4, NIPA1, TJP2

Column: CAM4-7-1359-s004.xls-List_Report-Unnamed_2
Caption: list of genes of this network with the mean fc is shown in Table **S3**  Table S3. List and mean fc of down‐regulated genes in chemotherapy treated WT1 mutant tumors  Click here for additional data file
Genes (66): MCM6, CDC45, RFC5, PLK1, ORC4, CDK2, PRIM2, TP53, LIG1, CCNB2, CDC6, H4C4, MCM10, POLE2, ESPL1, ORC6, DSCC1, SMC3, BRCA1, RAD51, H4C11, WRN, CDC7, CCNA2, FBXO5, TLK1, H3-3A, H4C9, POLD1, MCM7, PCNA, MCM5, PTMA, PTTG1, TOP2B, RBBP4, RFC4, BUB1, H4C6, CHAF1A, CDC23, CHTF18, DBF4B, MCM2, CHEK2, CCNO, CBX5, MCM4, CDK1, DDX11, FEN1, NEK2, GMNN, MCM3, ORC5, H4C12, TOP2A, DBF4, CHAF1B, CCNB1, CDT1, PRIM1, H1-5, RFC3, CCNE1, SGO1

Column: CAM4-7-1359-s003.xls-List_Report-Unnamed_2
Caption: for MYF6. Various myosin heavy‐ and light‐chain genes were up‐regulated more than 20‐fold (Table **S2**)  Table S2. List and mean fc of up‐regulated genes in chemotherapy treated WT1 mutant tumors  Click here for additional data file
Genes (80): TNNT1, TEAD4, TNNI1, IGFN1, ACTC1, CAPN3, ELN, MAPK12, TPM1, MEF2A, ANKRD2, FLNC, TPM3, DES, TNNC2, TNNI2, MYH6, TRIM63, FHL3, MYL2, TRIM55, SMAD3, MYL6B, MYBPC2, DTNA, MYL4, MYF5, COL5A1, DMD, TTN, SNTA1, MYBPC1, MYH3, MYL1, SGCD, TWIST1, MYOM1, MYH2, ACTA2, MYL11, HBEGF, AGT, LMNA, NMRK2, RYR1, DAG1, MYH7, MYF6, KAT2B, MYOG, TNNT3, PAX3, MEF2C, NEB, IGF1, SMTN, SCN4A, CASQ2, SVIL, MYH13, PAX7, MYL3, MYOT, ITGA7, SGCA, CSRP3, SGCG, MYL5, MYH8, CAV3, MYH11, MYBPH, COL5A3, CASQ1, ACTA1, CRYAB, COL5A2, MAPK11, MYOD1, INPP5K
